Paper: PMC2592250
Source: Rummagene, which extracts columns of genes from supplementary tables. Genes are given as human symbols even where the study used another organism, and not in the table's order.

Column: 1471-2164-9-481-S2.xls-Table_S1-Unnamed_1
Caption: found numerous potentially estrogen-responsive HLA-region genes in the various databases we searched (Additional file **1**)  Additional File 1Supplementary Tables – Supplementary tables and lists supporting the analysis. These are the supplementary tables provided in the excel format with .xls extension  Click here for file
Genes (258): ABCF1, ABHD16A, ABT1, ACOT13, AGER, AGPAT1, AIF1, ALDH5A1, APOM, ATAT1, ATF6B, ATP6V1G2, B3GALT4, BAG6, BAK1, BRD2, BTN1A1, BTN2A1, BTN2A2, BTN3A1, BTN3A2, BTN3A3, BTNL2, C2, C4A, C6orf136, C6orf15, C6orf47, C6orf62, CARMIL1, CCHCR1, CDSN, CFB, CLIC1, COL11A2, CSNK2B, CUTA, CYP21A2, DAXX, DCDC2, DDAH2, DDR1, DHX16, DXO, EGFL8, EHMT2, FKBPL, FLOT1, GABBR1, GMNN, GNL1, GPANK1, GPLD1, GPSM3, GPX5, GPX6, GRM4, GTF2H4, H1-1, H1-2, H1-3, H1-4, H1-5, H1-6, H2AC1, H2AC11, H2AC12, H2AC14, H2AC15, H2AC16, H2AC17, H2AC4, H2AC6, H2AC7, H2AC8, H2BC1, H2BC11, H2BC12, H2BC13, H2BC14, H2BC15, H2BC17, H2BC3, H2BC5, H2BC9, H3C1, H3C10, H3C11, H3C12, H3C2, H3C3, H3C4, H3C6, H3C7, H3C8, H4C1, H4C11, H4C12, H4C13, H4C2, H4C3, H4C4, H4C5, H4C6, H4C7, H4C8, H4C9, HFE, HLA-A, HLA-B, HLA-C, HLA-DMB, HLA-DOA, HLA-DOB, HLA-DPA1, HLA-DPB1, HLA-DQA1, HLA-DQA2, HLA-DQB1, HLA-DQB2, HLA-DRA, HLA-DRB1, HLA-E, HLA-F, HLA-G, HMGN4, HSD17B8, HSPA1A, HSPA1B, HSPA1L, IER3, IP6K3, ITPR3, KIAA0319, KIFC1, LEMD2, LSM2, LST1, LTA, LTB, LY6G5B, LY6G5C, LY6G6C, LY6G6D, LY6G6F, MAS1L, MCCD1, MDC1, MICA, MICB, MLN, MOG, MPIG6B, MRPS18B, MRS2, MSH5, MUC21, MUCL3, NCR3, NELFE, NEU1, NFKBIL1, NKAPL, NOTCH4, NRM, NRSN1, OR10C1, OR12D2, OR12D3, OR14J1, OR2B2, OR2B3, OR2B6, OR2H1, OR2H2, OR2J2, OR2J3, OR2W1, PBX2, PFDN6, PGBD1, PHF1, POLR1H, POU5F1, PPP1R10, PPP1R11, PPP1R18, PPT2, PRR3, PRRC2A, PRRT1, PRSS16, PSMB8, PSMB9, PSORS1C1, PSORS1C2, RGL2, RING1, RIPOR2, RNF39, RNF5, RPP21, RPS18, RXRB, SAPCD1, SCAND3, SCGN, SFTA2, SKIC2, SLC17A1, SLC17A2, SLC17A3, SLC17A4, SLC39A7, SLC44A4, SYNGAP1, TAP1, TAP2, TAPBP, TCF19, TDP2, TNF, TNXB, TRIM10, TRIM15, TRIM26, TRIM27, TRIM31, TRIM38, TRIM39, TRIM40, TSBP1, TUBB, TUBB4B, UBD, UQCC2, VARS1, VARS2, VPS52, VWA7, WDR46, WHR1, ZBTB12, ZBTB22, ZBTB9, ZKSCAN3, ZKSCAN4, ZKSCAN8, ZNF165, ZNF184, ZNF311, ZNF322, ZSCAN12, ZSCAN16, ZSCAN23, ZSCAN26, ZSCAN31, ZSCAN9

Column: 1471-2164-9-481-S2.xls-Table_S2-MG_associated_genes_without_EREs_Yellow_highlight-_genes_in_the_MHC_region_under_study
Genes (58): ACHE, ADRB2, AGRN, AKAP12, CCL21, CCR2, CD28, CD80, CD86, CHRNA1, CHRND, CNTFR, CR1, CTLA4, CTSV, CXCL13, CXCR3, DMD, ESR1, ESR2, FCGR2A, HLA-A, HLA-B, HLA-DPB1, HLA-DQA1, HLA-DQB1, HLA-DRA, HLA-DRB1, IFNG, IL10, IL12B, IL15, IL1A, IL2, IL4, IL6, IL7, KCNA4, LAMB2, LGALS1, LTA, MAG, MUSK, MYF6, MYOZ2, PTPN22, PTPRC, RAPSN, RYR1, TGFB1, TMPO, TNF, TNFRSF13C, TNFRSF17, TNFRSF4, TTN, UTRN, VIPR1

Column: 1471-2164-9-481-S2.xls-Table_S4-Genes_residing_within_the_coordinates_of_haplotype_DR3--B8--A1
Genes (94): ABCF1, AGER, AGPAT1, AIF1, APOM, ATAT1, ATF6B, ATP6V1G2, BAG6, C2, C4A, C6orf136, C6orf15, C6orf47, CCHCR1, CDSN, CFB, CLIC1, CSNK2B, DDAH2, DDR1, DHX16, DXO, EGFL8, EHMT2, FKBPL, FLOT1, GNL1, GPANK1, GPSM3, GTF2H4, HLA-A, HLA-B, HLA-C, HLA-DRA, HLA-E, HLA-G, HSPA1A, HSPA1B, HSPA1L, IER3, LSM2, LST1, LTA, LTB, LY6G5B, LY6G6C, LY6G6D, LY6G6F, MDC1, MICA, MICB, MPIG6B, MRPS18B, MSH5, MUC21, MUCL3, NCR3, NELFE, NEU1, NFKBIL1, NOTCH4, NRM, PBX2, POLR1H, POU5F1, PPP1R10, PPP1R11, PPP1R18, PPT2, PRR3, PRRC2A, PRRT1, PSORS1C1, PSORS1C2, RNF39, RNF5, RPP21, SFTA2, SKIC2, TCF19, TNF, TNXB, TRIM10, TRIM15, TRIM26, TRIM31, TRIM39, TSBP1, TUBB, VARS1, VARS2, WHR1, ZBTB12

Column: 1471-2164-9-481-S2.xls-Table_S5-Unnamed_1
Genes (48): ABCF1, AIF1, BAK1, C2, CFB, CYP21A2, DCDC2, DDR1, H1-4, HFE, HLA-A, HLA-B, HLA-C, HLA-DMB, HLA-DOA, HLA-DOB, HLA-DPA1, HLA-DPB1, HLA-DQA1, HLA-DQA2, HLA-DQB1, HLA-DQB2, HLA-DRA, HLA-DRB1, HLA-E, HLA-F, HLA-G, HSPA1A, HSPA1B, IER3, ITPR3, LTA, MICA, MICB, PHF1, PPP1R10, PRSS16, PSMB9, RXRB, TAP2, TAPBP, TCF19, TNF, TUBB, TUBB4B, UBD, VARS1, WHR1

Column: 1471-2164-9-481-S2.xls-Table_S6-Comparison_of_set_of_weights_for_each_category
Genes (9): HLA-A, HLA-B, HLA-DPB1, HLA-DQA1, HLA-DQB1, HLA-DRA, HLA-DRB1, LTA, TNF
